Paper: PMC11225676
Source: Rummagene, which extracts columns of genes from supplementary tables. Genes are given as human symbols even where the study used another organism, and not in the table's order.

Column: BLOODA_ADV-2023-012430-mmc1.pdf-0-n
Genes (28): ARID2, JAK3, TP53, KMT2D, PIK3R1, NF1, ABL1, KRAS, ARID1A, FBXW7, CREBBP, JAK2, NRAS, EP300, CHD2, ATF7IP, ETV6, IKZF1, NSD2, PAX5, RB1, NOTCH1, JAK1, MGA, KMT2C, LZTR1, RPL5, SETD2

Column: BLOODA_ADV-2023-012430-mmc1.pdf-1-MTOR
Genes (23): DOT1L, IL7R, STAT5B, ERG, PTPN11, CNOT3, VPREB1, ELF1, LEF1, SUZ12, CDKN1B, AKT1, CD19, PIK3CA, EBF1, TBL1XR1, EZH2, USP9X, NR3C1, SMARCA4, TSC22D1, SH2B3, RUNX1
